Paper: PMC7400538
Gene lists read by software from the paper's tables and supplementary files (Rummagene). Names were converted to human gene symbols, whatever the organism studied; row order is not kept.

Column: biomedicines-08-00199.nxml--Neurology_Panel_Plasma
Caption: to investigate changes of protein expressions in regard to disease progression (Table 2 and **Table 3**)  Significantly expressed proteins identified from the Inflammation panel in plasma and extracellular vesiclesProteinConIL-2RBOSMTGF-αTRANCECXCL1CXCL9GDNFHGFInflammation Panel–EVs4E-BP1ADACCL11CD244CD40CD5IL-18R1SCFTNFRSF9uPA
Genes (15): ACVRL1, ASAH2, CD200, CD300C, CD300LF, CD38, CLEC1B, EZR, JAM2, NTRK2, PLXNB3, RSPO1, SIGLEC1, TNFRSF12A, TNR

Column: biomedicines-08-00199.nxml--Inflammation_Panel_Plasma
Genes (14): ADA, CCL11, CD244, CD40, CD5, CXCL1, CXCL9, GDNF, HGF, IL2RB, KITLG, OSM, TNFRSF9, TNFSF11

Column: biomedicines-08-00199.nxml--Protein_s
Genes (18): ACVRL1, ASAH2, CCL11, CCL13, CD244, CD300C, CD300LF, CLEC1B, CNTN5, IL18, JAM2, MANF, OSM, PLXNB3, SIGLEC1, SMOC2, TNFRSF11B, TNR
